Paper: PMC8129714
Source: Rummagene, which extracts columns of genes from supplementary tables. Genes are given as human symbols even where the study used another organism, and not in the table's order.

Column: PSP4-10-500-s001.xlsx-Disease-Symbol
Caption: All signature‐ and pathway‐based gene sets used in this work are listed in Table **S3**  Table S3  Click here for additional data file
Genes (279): ABHD5 ABITRAM ABRAXAS2 ACADL ACADSB ACOT9 ACSF2 ACSS3 ADI1 ADIPOR1 ADM AK1 AKIP1 ANK3 ANKRD10 APLP2 ARHGAP27 ARID3A ARPP19 ARR3 ARRDC2 ASB6 ASB8 ASIC1 ASIP ATP2C2 ATR AXIN1 B3GNT3 BAZ1B BCAS4 BHLHE40 BTG2 C5AR1 CAMKV CANX CAP2 CAPRIN1 CBFA2T2 CC2D1A CC2D2A CCNL1 CCS CD69 CDC14B CEACAM16 CEP41 CEP83 CETN1 CETN3 CFAP36 CFAP97 CHORDC1 CILP CIPC CLDN4 CLDN5 CLK3 CNPPD1 COG4 CSPP1 CTNNB1 CUL2 DCAF7 DNAAF11 DNAI3 DNAJC3 DUSP1 DYNLT3 EDNRA EFHC1 EIF3I EIF4E2 EIF6 EMC10 EMC8 EML4 EPB41L4B ESYT2 EXOSC9 FAM43A FANCM FATE1 FBLIM1 FCHO1 FCHSD2 FMO3 FMO5 FOS FOXA1 FXYD5 GALNT11 GALNT16 GAMT GGNBP2 GM2A GOSR1 GOSR2 GPAT4 GSTA4 GYG1 HCRTR1 HEXIM1 HEXIM2 HLCS HLTF IFRD1 IFT172 IFT57 IGF1 IRAK1 ISOC1 KARS1 KCTD10 KDSR KIF1C KLHL7 KRAS LACTB2 LAYN LDHA LDHD LGALS8 LRIG3 LRRC46 LYSET MAFF MBNL3 MEGF9 METTL13 MLF1 MLH1 MPHOSPH10 MRPL18 MTRF1L MXRA5 MXRA8 MYBPC1 MYD88 MYO5A NACC1 NDUFA8 NET1 NFIB NFIL3 NOP10 NOP9 NR2F2 NSD3 NT5DC1 NTMT1 NUDT14 OCIAD1 OPTN OSGIN2 P4HA1 PAGR1 PAIP1 PANK1 PARM1 PARP1 PARVA PBX1 PCM1 PFKM PGK1 PGM2 PIK3AP1 PITPNC1 PMAIP1 PNP POU2AF3 PPP1R7 PPP6R2 PRDX6 PRP4K PRPSAP1 PSMD7 PTGFR PTPN11 PTPN18 PTRH2 RAI14 RALA RANBP17 RAPGEF5 RASIP1 RBM39 RBMS1 RCBTB1 RFESD RGL1 RHOF RIPK1 RIT1 RNASE4 RNF5 RPP30 RRAS RYBP S100A14 S100A8 S100A9 SAV1 SAXO6 SCRN1 SDCBP SDE2 SDHB SELENBP1 SELENOK SEMA6C SERTAD1 SESN2 SETD4 SGK1 SKP2 SLC25A43 SLC30A7 SLC35A5 SLC3A2 SLC44A4 SMAP1 SMARCA1 SNRPA1 SNX3 SNX9 SPRYD3 SPTSSA ST8SIA4 STAP2 STAT3 STOX1 STX11 SULT4A1 TAF11 TARBP2 TBCK TCN1 TFE3 THBD TIMP2 TM6SF1 TMEM126A TMEM130 TMEM167A TMEM216 TMEM42 TMEM80 TNFRSF12A TP53INP2 TPGS2 TRAFD1 TRIP11 TSKU TSTD1 TTC8 TYSND1 UBE2J2 UBXN10 UFSP2 ULK2 UPK1B UROS USP21 VAT1 VAV1 WEE1 WHR1 WLS WRNIP1 XAB2 XIRP1 XPC XPO1 ZBBX ZC4H2 ZMYM3 ZNF618

Column: PSP4-10-500-s001.xlsx-Cold-Unnamed_1
Caption: All signature‐ and pathway‐based gene sets used in this work are listed in Table **S3**  Table S3  Click here for additional data file
Genes (578): ABCD3 ABHD18 ABL2 ABT1 ACOT13 ACOT9 ACTA2 ACYP1 ADAMTS1 ADARB1 ADCY9 ADGRG6 AEN AFAP1L1 AHNAK2 AKAP7 AKAP8 ALDH3A2 ALG6 ALPK1 ANAPC7 ANKRD27 ANKRD37 ANKRD6 ANKZF1 AP5M1 APAF1 APOM ARHGEF10 ARL4C ARMC10 ARMCX2 ARMCX3 ASB13 ASB7 ATG7 ATM ATP6V1D ATP7A ATPSCKMT AUH AUNIP AVL9 BBOF1 BBS2 BCAR1 BCL6 BEX2 BFAR BIVM BKGD BLTP3A BNIP3 BRF2 BRWD1 BTN2A1 BTN3A2 BTN3A3 C18orf54 C1orf54 C2CD4B C5 C6orf132 C8orf33 C9orf40 CALML4 CARD8 CAVIN3 CBLL1 CBX1 CBX7 CCDC120 CCDC14 CCL5 CCNB1IP1 CCNYL1 CCT6B CD274 CDC42EP3 CDCA4 CDK19 CDK2AP2 CEACAM1 CEL CENPU CENPV CEP128 CEP41 CEPT1 CFD CFDP1 CGRRF1 CH25H CHCHD7 CHM CHMP4A CHMP4B CHRAC1 CIART CIRBP CITED2 CITED4 CLASP2 CLASRP CLIP4 CLNS1A CMBL CMC1 CMPK2 CNPY2 CNTN3 COG6 COL4A5 COMMD3 COQ5 CRIPT CRISPLD2 CROT CRY1 CRYZ CSRNP1 CSRP2 CTNNBIP1 CTRL CUL4A CXCL10 CXCL6 CXorf38 CYBRD1 CYP1A1 CYP1B1 DDIT3 DDX17 DENND2D DENND3 DENND6A DHPS DKK1 DMAC2L DMXL2 DNAJA4 DNAJC3 DOCK1 DPH5 DPY19L4 DPYD DRAM2 DSC2 DUS4L DUSP12 DUSP14 DYNC1I2 DYNLL1 DYNLL2 ECI2 EDRF1 EHHADH EIF5A2 ELOVL6 EMC8 EMP3 ENO2 ENOSF1 ERN1 ESRP1 EVA1A EXD2 EXOC4 EXOSC6 EXOSC9 F2RL1 FAM107B FAM111A FAM114A1 FAM135A FAM161A FAM209A FAM241B FAM24B FANCL FAS FASTKD1 FBXL2 FBXO15 FDX1 FGD6 FGF11 FIRRM FJX1 FKBP4 FNTB FOCAD FOSL2 FOXA1 FOXC1 FRS2 FST FTSJ1 FUT4 G2E3 GAB2 GABARAPL1 GAL3ST4 GBP4 GLCCI1 GLCE GMCL1 GOLGA8A GRAMD1C GRAMD4 GTF2H1 H2AC18 HADH HDAC4 HDHD2 HDIP1 HEATR5A HERC4 HERC5 HIBCH HIKESHI HK2 HNRNPA0 HOOK2 HPS1 HS3ST1 HSCB HSD17B4 HSDL2 HSF2 HSPA4L HSPH1 IDO1 IFI44L IFIT1 IFIT2 IFIT3 IFIT5 IFNAR1 IFT80 IFTAP IL15 IL23A IL6 INTS12 INTS3 INTS6 IRAK2 IRF1 IRS2 ISG15 ISL1 ITCH ITGB3BP ITPK1 KCNRG KCTD21 KHDC4 KIF16B KIF20A KIFAP3 KLF4 KLF9 KLHL24 KRIT1 LAMP3 LANCL2 LARP1B LARS1 LAYN LDAH LEMD1 LGALSL LIN54 LMTK2 LRIG2 LYST MAFF MAP2K5 MAPK1 MBOAT2 MCMBP MED14 METTL22 METTL3 MFSD2A MGST2 MIMS2 MISO1 MOB4 MORC2 MOSPD2 MPPE1 MPV17 MSTO1 MTIF3 MXD1 NAA16 NAGK NAGLU NAP1L4 NAPEPLD NAV2 NBEA NCAPD2 NCBP1 NCOA7 NDRG1 NDUFAF5 NDUFB5 NECTIN2 NEK1 NEMP1 NEURL1B NEURL3 NHLRC3 NKAPD1 NME7 NMNAT3 NMRK1 NOC3L NREP NSFL1C NUP133 NUP43 OASL ODAD4 OGFRL1 OMA1 ORC3 OSCP1 OSGIN1 OSGIN2 OSMR OSR1 OVOL2 P4HA1 P4HA2 PAAF1 PANX1 PARL PARP4 PCDH7 PCED1A PCGF6 PCMTD1 PDK3 PELI1 PER2 PEX6 PEX7 PHF14 PIAS2 PIGF PIGG PIGN PIGP PIGW PIP4P1 PIR PKP4 PLD1 PLD6 PLEKHA7 PLEKHF1 PLLP PLPBP PMAIP1 PMF1 PMS1 POFUT4 POGZ POLA1 POLG2 POLR2J PPP1R15A PPP1R2 PPP1R9A PPP3CC PPP3R1 PPP4R3B PRDM1 PREPL PRKAB1 PRKX PRMT3 PRRC2B PRSS23 PSPC1 PTBP2 PTGER4 PTGES PTX3 PUS10 QNG1 RAB26 RAD54B RB1 RBL2 RBM24 RBM3 RBM4B RELB RGCC RHBDD2 RIDA RIMKLB RIPK2 RIPK4 RNASEL RND1 RNF126 RNF138 RNF19B RNF214 RNF39 ROR1 RPAP1 RPUSD1 RRAS RSAD2 RSRP1 SAMD9L SCNN1A SDC4 SEC24C SEL1L3 SEMA3C SERGEF SERPINB8 SF3B3 SH2B3 SH3PXD2A SHISA2 SIRT5 SIX4 SKA3 SKAP2 SLC24A1 SLC25A17 SLC25A25 SLC25A46 SLC30A1 SLC31A2 SLC35A1 SLC35B3 SLC35F5 SLC3A2 SLC71A1 SLF2 SLK SMAGP SMARCAL1 SMARCC2 SMOX SNIP1 SOD2 SPAG4 SPG11 SPHK1 SPRED2 SPRING1 SPRR3 SPRY2 ST6GAL1 STEAP2 STK17B STK3 STK38 STT3A STX11 STYXL1 SUGT1 SYBU SYNCRIP TAB3 TACC2 TAF5L TAP2 TBC1D19 TBC1D2B TEX12 TFDP2 TGFBRAP1 THADA THUMPD2 TIMMDC1 TMCO6 TMEM126B TMEM14A TMEM201 TMEM218 TMEM254 TMEM45A TMEM70 TMTC4 TMX3 TNFAIP3 TP53 TP53BP1 TPRA1 TRAF3IP2 TRIB3 TRIM26 TRIM5 TRIP11 TRMT1L TRNT1 TSPAN31 TTC17 TTC32 TTLL5 TUBGCP5 UBE3B UBE4B UIMC1 ULBP2 USO1 USP28 USP30 USP36 USP46 USP6NL UST VCPKMT VIPAS39 VPS35L VPS36 VPS45 VRK1 WASHC3 WDR43 WDR54 WDR7 WFDC3 WWP2 XRCC1 YEATS2 YEATS4 YIPF4 ZBED8 ZBTB2 ZBTB20 ZC3H12A ZC3H12C ZC3HAV1 ZCCHC7 ZDHHC16 ZEB2 ZFAND2A ZFC3H1 ZFP36L2 ZFPM1 ZMYM5 ZMYM6 ZMYND8 ZNF16 ZNF160 ZNF24 ZNF248 ZNF260 ZNF275 ZNF280D ZNF365 ZNF404 ZNF512 ZNF514 ZNF629 ZNF697 ZNF707 ZNF71 ZNF77 ZNF777 ZNF800 ZNFX1 ZNRD2 ZSCAN25 ZSCAN29

Column: PSP4-10-500-s001.xlsx-PW_folding-Symbol
Caption: All signature‐ and pathway‐based gene sets used in this work are listed in Table **S3**  Table S3  Click here for additional data file
Genes (38): AHSA1 BAG1 BAG3 CANX CFTR DAD1 DDOST DNAJA1 DNAJB1 DNAJB6 DNAJC5 EDEM1 ERP29 FKBP8 GANAB HSP90AA1 HSP90AB1 HSPA14 HSPA1A HSPA1B HSPA1L HSPA2 HSPA4 HSPA5 HSPA6 HSPA8 HSPA9 HSPBP1 HSPH1 MAN1B1 PARP1 PTGES3 RPN1 RPN2 STIP1 STT3A STT3B UGGT1

Column: PSP4-10-500-s001.xlsx-PW_nitro-Symbol
Caption: All signature‐ and pathway‐based gene sets used in this work are listed in Table **S3**  Table S3  Click here for additional data file
Genes (29): ADH5 CFTR CP CXCL8 DNAJC5 HSP90AA1 HSP90AB1 HSP90B1 HSPA14 HSPA1A HSPA1B HSPA1L HSPA2 HSPA4 HSPA5 HSPA6 HSPA8 HSPA9 NOS1 NOS2 NOS3 SOD1 SP1 SP3 STIP1 TRAP1 TXNRD1 TXNRD2 TXNRD3

Column: PSP4-10-500-s001.xlsx-PW_degradation-Symbol
Caption: All signature‐ and pathway‐based gene sets used in this work are listed in Table **S3**  Table S3  Click here for additional data file
Genes (77): AHSA1 AMFR ATXN3 BAG2 CFTR CRYAA DERL1 DNAJA1 DNAJB12 DNAJC5 DYNC1H1 DYNC1I1 DYNC1I2 DYNC1LI1 DYNC1LI2 DYNLL1 DYNLL2 DYNLRB1 DYNLRB2 DYNLT1 DYNLT3 HDAC6 HSP90AA1 HSP90AB1 HSP90B1 HSPA14 HSPA1A HSPA1B HSPA1L HSPA2 HSPA4 HSPA5 HSPA6 HSPA8 HSPA9 HSPB1 HSPBP1 HSPH1 LOC102724652 NPLOC4 PSMA1 PSMA2 PSMA3 PSMA4 PSMA5 PSMA6 PSMA7 PSMA8 PSMB1 PSMB2 PSMB3 PSMB4 PSMB5 PSMB6 PSMB7 RNF4 RNF5 SAE1 SEC61A1 SEC61A2 SEC61B SEC61G STIP1 STUB1 SUMO2 SUMO3 TRAP1 UBA1 UBB UBC UBE2D1 UBE2I UBE2J1 UCHL1 UFD1 USP19 VCP

Column: PSP4-10-500-s001.xlsx-PW_er2golgi-Symbol
Caption: All signature‐ and pathway‐based gene sets used in this work are listed in Table **S3**  Table S3  Click here for additional data file
Genes (30): ARCN1 CFTR COPA COPB1 COPB2 COPE COPG1 COPG2 COPZ1 COPZ2 GOPC MARCHF2 MAST2 NHERF1 PREB RHOQ SAR1A SAR1B SEC13 SEC23A SEC23B SEC24A SEC24B SEC24C SEC24D SEC31A SEC31B STX6 UBB UBC

Column: PSP4-10-500-s001.xlsx-PW_sorting-Symbol
Caption: All signature‐ and pathway‐based gene sets used in this work are listed in Table **S3**  Table S3  Click here for additional data file
Genes (26): CBL CFTR CHMP4B COMMD1 DAB2 EEA1 HGS NSF PIK3C3 PIK3R4 RAB5A RAB7A RABEP1 RABGEF1 RBSN SNAP25 STAM2 STX12 TFRC TSG101 UBB UBC USP10 VAMP2 VPS25 VPS45

Column: PSP4-10-500-s001.xlsx-PW_lysosome-Symbol
Caption: All signature‐ and pathway‐based gene sets used in this work are listed in Table **S3**  Table S3  Click here for additional data file
Genes (13): CFTR PIK3C3 PIK3R4 RAB27A RAB7A RAB9A RILP STX6 STX8 SYTL5 UNC13D VAMP8 VTI1B

Column: PSP4-10-500-s001.xlsx-PW_membrane-Symbol
Caption: All signature‐ and pathway‐based gene sets used in this work are listed in Table **S3**  Table S3  Click here for additional data file
Genes (60): ADRB2 ANXA5 CALR CFTR EHD1 EHHADH EZR FLNA FLNB HGF KRT18 KRT8 MET MYO5B NEDD4L NHERF1 NHERF2 PIP5K1A PIP5K1B PIP5K1C PRKACA PRKACB PRKACG PRKAR1A PRKAR1B PRKAR2A PRKAR2B PRKCE RAB11A RAB11FIP2 RAB4A RAB4B RABEP1 RAC1 RACK1 RBSN SNAP23 STX1A STXBP1 TUBA1A TUBA1B TUBA1C TUBA3C TUBA3D TUBA3E TUBA4A TUBA4B TUBA8 TUBAL3 TUBB TUBB1 TUBB2A TUBB2B TUBB3 TUBB4A TUBB4B TUBB6 TUBB8 UBB UBC

Column: PSP4-10-500-s001.xlsx-PW_clathrin-Symbol
Caption: All signature‐ and pathway‐based gene sets used in this work are listed in Table **S3**  Table S3  Click here for additional data file
Genes (35): ACTA1 ACTA2 ACTB ACTC1 ACTG1 ACTG2 AP2A1 AP2A2 AP2B1 AP2M1 AP2S1 BIN1 CBL CFTR CLTA CLTB CLTC DAB2 DNM2 EPN1 EPS15 HIP1 HIP1R MYO1B MYO1C MYO1D MYO1E MYO1F MYO1G MYO1H MYO6 PICALM SH3GLB1 SNAP91 SNX9

Column: PSP4-10-500-s001.xlsx-PW_traffic-Symbol
Caption: All signature‐ and pathway‐based gene sets used in this work are listed in Table **S3**  Table S3  Click here for additional data file
Genes (54): AP2A1 AP2A2 AP2B1 AP2M1 AP2S1 ARCN1 CFTR CHMP4B CLTA CLTB CLTC COPA COPB1 COPB2 COPE COPG1 COPG2 COPZ1 COPZ2 DAB2 GOPC HGS MYO5B NHERF1 RAB11A RAB27A RAB4A RAB4B RAB5A RAB7A RAB9A SAR1A SAR1B SEC13 SEC23A SEC23B SEC24A SEC24B SEC24C SEC24D SEC31A SEC31B SNAP25 STAM2 STX12 STX6 STX8 TSG101 UBB UBC VAMP2 VAMP8 VPS25 VTI1B
